Gene lists read by software from the paper's tables and supplementary files (Rummagene). Names were converted to human gene symbols, whatever the organism studied; row order is not kept.

Genes (22): ABCD1, ABHD3, ACADM, ACAP1, ACP5, ACTN4, ADAMTS3, ADRM1, AICDA, AIF1, AIM2, AKT3, ASB2, ASGR2, ATM, BTN2A2, CBX6, CCL3L1, CD180, CD70, CREB5, GIPR
Column: CNR2-8-e70300-s002.xlsx-Table_S1-Unnamed_1

Genes (21): ADAM12, AHCYL1, AHNAK, AHSA1, APOL3, AQP9, AXL, BIRC3, C1QC, CASP3, CCL1, CCNA2, CD101, CD72, CD79B, CDA, CFP, CPA3, CSRP2, DAB2, TBX21
Column: CNR2-8-e70300-s002.xlsx-Table_S1-Unnamed_2

Genes (21): ADAM8, ADCY9, ALDH1A2, ARHGAP10, ASGR1, BLK, BRIP1, BST2, BTN3A2, C1GALT1C1, CAPG, CASQ1, CCL14, CD109, CDKN3, CHST15, CLEC5A, CMA1, DAPK1, DDX17, IRAG2
Column: CNR2-8-e70300-s002.xlsx-Table_S1-Unnamed_3

Genes (22): AHCYL2, ALDH3A2, AQP3, ATP10D, C1orf54, CCL20, CCL23, CCL3L3, CCT6B, CD19, CD1D, CD300E, CDH2, CLCN5, CNPY3, CTSG, DLC1, F13A1, FOSB, FOXP3, HIGD1A, S100A12
Column: CNR2-8-e70300-s002.xlsx-Table_S1-Unnamed_4

Genes (22): ALCAM, ALDH9A1, APOBEC3A, ARHGAP15, C3AR1, CARD8, CCL26, CCL4, CD207, CD37, CNPY4, CRTAM, DARS1, DNAJC12, ENPP1, FCER1G, IDH3A, ITGA4, MS4A1, PGGHG, RRP12, UPK3A
Column: CNR2-8-e70300-s002.xlsx-Table_S1-Unnamed_5

Genes (22): ACTG1, ALOX15, B3GALNT1, BMI1, CASP5, CCL18, CCL5, CCR5, CD300LB, CD302, CD3D, CPM, CREB1, CSF2RA, DOCK9, DUSP6, FCER1A, FCGR3B, GPR183, IL3RA, L1CAM, TNFRSF17
Column: CNR2-8-e70300-s002.xlsx-Table_S1-Unnamed_6

Genes (21): AMT, ANXA5, ATP5F1B, BBS12, BZW2, CCNB1, CD160, CD209, CD3E, CNR1, CRTC2, CTSZ, EXOSC9, FCN1, FCRL4, FGF7, GNAI1, LIPA, MAGED1, MMP25, NR4A3
Column: CNR2-8-e70300-s002.xlsx-Table_S1-Unnamed_7

Genes (22): ARL1, ATP5MG, ATP6V1B2, BST1, CCR7, CD33, CD3G, CD55, CD63, CNR2, CRTC3, CXCL1, EZH2, FKBP4, FTL, GNG7, HAL, LAMP3, LRP1, MYC, NUCB2, ST3GAL6
Column: CNR2-8-e70300-s002.xlsx-Table_S1-Unnamed_8

Genes (22): ATIC, ATP6V1A, CD151, CD36, CD69, CFL1, CFLAR, COL4A1, CSF2, CYTH1, DEPDC5, DUSP2, EIF1, GDE1, GLUD1, HSPA6, INKA2, LRRC42, MICAL3, NRP2, OFD1, RUNX2
Column: CNR2-8-e70300-s002.xlsx-Table_S1-Unnamed_9

Genes (22): ATP5F1A, BCL2L1, CD47, CD8A, CDK5, CMKLR1, CYLD, DAXX, DAZAP2, EIF4A1, ESCO2, FFAR2, GM2A, IL34, ITGA9, KLRC1, MARCO, OGT, OSBPL1A, PDE6C, SORL1, SPIB
Column: CNR2-8-e70300-s002.xlsx-Table_S1-Unnamed_10

Genes (22): C1QB, CAPZA1, CD48, CETN3, CTBS, DAPP1, DGKH, ELMO2, ETS1, FPR1, FUT4, GUSB, HLA-DOB, IL10RB, MAK, MMP12, NCOA4, PDE4B, PDIA4, PKD2L2, RNASE3, SOX5
Column: CNR2-8-e70300-s002.xlsx-Table_S1-Unnamed_11

Genes (20): CD52, CSE1L, CXCR1, DLL4, EXO1, FCRL6, FPR2, FYN, GPR65, ICAM2, IL1RN, KLRF1, LILRA5, MNDA, NEFL, PHLDA1, S100A4, SERTAD2, SNURF, STAT5A
Column: CNR2-8-e70300-s002.xlsx-Table_S1-Unnamed_12

Genes (22): CD53, DPYD, EXOC6, FLT3LG, FRAT2, GEMIN6, GLIPR1, HIVEP2, IL32, IL5RA, LGALS1, MRC1, NOL11, PDGFRL, PLA2G4A, PNOC, RDX, SIGLEC8, SIRPA, SPCS3, STAT5B, STEAP4
Column: CNR2-8-e70300-s002.xlsx-Table_S1-Unnamed_13

Genes (22): CCNA1, CD59, ERBB3, FCRL2, GNLY, GPR27, GSS, GZMM, IARS1, LAMP2, MAPK7, MARCKSL1, MGAM, MS4A6A, NTRK1, P2RY14, PTGS1, RAB27B, RRAGD, SLC6A4, TLR9, TMED2
Column: CNR2-8-e70300-s002.xlsx-Table_S1-Unnamed_14

Genes (21): BACH2, BTNL8, C5AR2, CD6, CEACAM8, DACH1, ENG, F11R, GPT2, HAPLN3, IFITM2, ITK, KLHL7, LILRB5, MBP, PELO, PTGS2, RARA, RBMS3, REPS1, TACSTD2
Column: CNR2-8-e70300-s002.xlsx-Table_S1-Unnamed_15

Genes (20): CD68, CR2, CXCR2, DAPK2, EGR3, FCAR, GZMA, HLA-DMB, INPP5F, ITGB1, KIF11, KLRG1, KRT80, MMP15, NOS2, PLEK, RNASE2, RNF125, RNF128, SCG2
Column: CNR2-8-e70300-s002.xlsx-Table_S1-Unnamed_16

Genes (21): ADGRE3, CAVIN2, CD7, CYRIA, GZMH, HLA-DPA1, HSPA4, IGF1, ITGB2, KNTC1, LAMC1, MS4A2, PILRA, PNPLA6, PRSS23, RAB38, SIGLEC1, SRA1, TCL1A, TMPRSS3, TNFRSF10C
Column: CNR2-8-e70300-s002.xlsx-Table_S1-Unnamed_17

Genes (18): AKNA, BASP1, CD96, FASLG, GATA3, GZMK, HLA-DPB1, HSPB6, ITGA2B, KLF5, LCORL, NUF2, PLAU, PTGIR, SIGLEC14, TMBIM6, TNFRSF11A, TNFRSF6B
Column: CNR2-8-e70300-s002.xlsx-Table_S1-Unnamed_18

Genes (17): ARHGAP25, CFHR3, CSF3R, FCGR1A, GABARAP, IFI16, IGSF6, IL2RB, ISM2, LMNB1, LSP1, PQBP1, PRC1, SIGLEC6, ST8SIA4, TOX4, TREM1
Column: CNR2-8-e70300-s002.xlsx-Table_S1-Unnamed_19

Genes (16): CCL21, CHRM3, FN1, GPX1, HK3, ITIH2, LCK, LIME1, NDUFB9, PSAT1, SLC18A2, STAB1, TAL1, TEX264, TREML1, UBA52
Column: CNR2-8-e70300-s002.xlsx-Table_S1-Unnamed_20

Genes (16): AMPD2, CD27, CLEC7A, FSTL1, IKZF1, KDM4C, KRT23, LTK, MPL, MPZL1, PKM, RGS1, RHOA, TFEC, ULBP1, VNN1
Column: CNR2-8-e70300-s002.xlsx-Table_S1-Unnamed_21

Genes (14): CD38, CLTB, COL23A1, FABP1, FES, FUCA1, KIR2DS4, NFKBIA, NKG7, PROK2, RTKN2, SFXN3, SLC25A37, TIPIN
Column: CNR2-8-e70300-s002.xlsx-Table_S1-Unnamed_22

Genes (14): C1orf162, CLEC17A, COL4A4, FABP5, GBP3, KIRREL3, NPL, PIK3IP1, RALB, SAMSN1, SETD7, SIRPG, TNFSF14, TPK1
Column: CNR2-8-e70300-s002.xlsx-Table_S1-Unnamed_23

Genes (13): CLEC9A, COL5A3, FADD, FZD2, GLS2, PTRH2, RETNLB, SDCBP, SELL, SIK1, SMAD4, TREML4, UQCRB
Column: CNR2-8-e70300-s002.xlsx-Table_S1-Unnamed_24

Genes (13): CLECL1, DAB1, GASK1B, GRB2, MFAP3L, NFATC2IP, RNF141, STX4, TIMM13, TRAT1, TRIB2, USP9Y, VNN2
Column: CNR2-8-e70300-s002.xlsx-Table_S1-Unnamed_25

Genes (10): DLEU7, HNMT, LST1, MICB, MINPP1, SEC14L1, TRADD, WIPF1, XPO6, ZAP70
Column: CNR2-8-e70300-s002.xlsx-Table_S1-Unnamed_26

Genes (9): BCL2, CLEC4C, DOC2B, KIR2DL1, MSRB1, RPS24, SLC15A3, VIM, ZCRB1
Column: CNR2-8-e70300-s002.xlsx-Table_S1-Unnamed_27

Genes (8): CD4, CDC5L, EMP1, EMP3, KIR2DL3, RPS7, TNFAIP2, XRCC6
Column: CNR2-8-e70300-s002.xlsx-Table_S1-Unnamed_28

Genes (7): CD300LF, F12, FGF18, KIR3DL1, NME8, RPS9, UBD
Column: CNR2-8-e70300-s002.xlsx-Table_S1-Unnamed_29

Genes (6): ABTB1, ACTR3, FRMD4A, FURIN, FUT5, KIR3DL2
Column: CNR2-8-e70300-s002.xlsx-Table_S1-Unnamed_30

Genes (7): CCL13, CRYBB1, FZR1, GAB3, KLHL21, NCR1, RAB1A
Column: CNR2-8-e70300-s002.xlsx-Table_S1-Unnamed_31

Genes (5): FOSL1, GATM, HRH1, PHRF1, SLA
Column: CNR2-8-e70300-s002.xlsx-Table_S1-Unnamed_32

Genes (5): GFPT2, HLA-DQA2, IGFBP5, TSLP, WNT5B
Column: CNR2-8-e70300-s002.xlsx-Table_S1-Unnamed_33

Genes (28): ABCA4, AHNAK, AHNAK2, APOB, BSN, CACNA1G, DMD, DNAH14, DNAH6, DNAH9, FAT1, FCGBP, FRAS1, LOXHD1, MKI67, MUC5B, MYO16, OBSCN, OR2T8, PCDHA6, PDE4DIP, PLXNA4, PXDNL, RETSAT, SDK2, SYNE1, USH2A, ZNF831
Column: CNR2-8-e70300-s002.xlsx-Table_S5A-Table_S5A_The_mRNA_expression_of_tumor_antigen_genes_with_significant_prognostic_effects_for_overall_survival_OS

Genes (12): ABCA13, ACAN, AHNAK, CUBN, DNAH10, DNAH6, HERC1, MUC5B, SYNE1, UNC80, USH2A, ZNF831
Column: CNR2-8-e70300-s002.xlsx-Table_S5B-Table_S5B_The_mRNA_expression_of_tumor_antigen_genes_with_significant_prognostic_effects_for_recurrence_free_survival_RFS

Paper: PMC12434600
